Source: Rummagene, which extracts columns of genes from supplementary tables. Genes are given as human symbols even where the study used another organism, and not in the table's order.

Genes (321): STON1, ABCC8, ATXN7, ABCA3, LGALSL, PLIN2, TNIP2, FRMD6, PHF11, TBC1D5, CLN3, NAAA, MAPK14, HDAC1, ZCCHC18, TXNDC16, RNASE10, AQP3, RNF181, CD2, GSPT1, PON1, ATF3, ACTL7A, CCDC171, ABHD15, NBN, RPTOR, GPR50, HS6ST1, TRIM31, GNA12, C8G, ATF1, GMFB, JDP2, ULK2, TMEM170B, FKBP4, CRTAC1, ASB13, GART, ENTPD5, MASP2, TREML2, LRGUK, NEFH, IFRD1, ORM2, DST, LAP3, PLAUR, OCM2, TBC1D7, FANK1, TRIR, RGS17, NDUFS2, ECSIT, C1orf216, SEPTIN9, KNTC1, MBP, RTN4RL1, MRC1, APOBEC3B, GAS6, PDCD4, TDP2, RRAD, PSMD3, SNRK, BDH1, CAPN3, DGLUCY, IL2, TMCC3, CD96, SLC6A5, PIAS2, FOSL2, C6orf120, NFIC, PLAC8, AKAP6, ILF3, PPL, RABGAP1L, CSNK1A1, PTK2, INHBE, TNIP1, IFT88, TNFRSF9, NLE1, C6orf132, VIM, FLI1, ACTL6B, NR4A3, EIF3E, SLC25A24, WWP1, CKS1B, ANGPTL6, KLRG1, TXNDC15, DDO, HEPACAM, LIMS1, APAF1, NPAS2, CPSF3, HSPD1, TTC33, DTX3L, GTF2I, ADGRG5, PDK4, ABRAXAS2, BAG1, NID1, NEUROD4, ALOX5, IRF1, DENND1C, SSBP2, SYTL2, MAPK9, TYSND1, SELL, TMEM256, TRAT1, THEMIS, STAT1, SRGN, RANBP10, CWH43, FBXO32, TNFRSF1B, FAM76A, GGT1, SLC26A11, IDS, NOTCH2, SMAP1, GZF1, C16orf54, TBCB, PRSS23, PIGN, PSMC5, IL2RA, AGO1, NDUFA8, CXCR5, HKDC1, IPMK, NCOA1, AKR1A1, ZSWIM4, CDC25C, MS4A3, RORC, PUM3, HSD17B14, SMURF2, SBNO1, HPSE2, RNF125, VDR, SESN3, ENDOG, CXCR6, MIGA1, CYBB, CORO2A, TPRKB, ZNF510, ZFP36, TANK, IRF5, ACAA2, RAD1, MARCHF9, STT3B, RHOBTB1, FAM91A1, NPY2R, GIMAP6, ACTN1, YES1, TMEM169, KIF11, IFT43, PODXL, PNPLA8, NME6, FUCA2, AMIGO2, MAGEH1, LCN1, LHFPL4, AOX1, COPS6, NOP9, FAM217B, PPP3CC, SLC9A5, CARHSP1, IKBKE, PHGDH, PARP12, C11orf71, CEP68, GRN, CDC14B, CCR8, RAD50, SECTM1, FBXO38, TNIP3, CFAP157, CASP9, CCN3, ZBTB14, TMEM42, PGS1, IL18RAP, ABHD1, SIVA1, PEX11A, FRMD4B, HOXB9, AHR, HTR5A, IFITM1, MYO1C, TCF7, CDH1, ADPRHL1, BCL10, PTK2B, EARS2, NT5E, TNNT2, C19orf12, SLC29A2, HNRNPH3, ALKBH3, RNF114, OXR1, C11orf65, ABCA1, MAMDC2, FGL2, P2RX4, NME1, MNAT1, IFI44, TMBIM1, ABHD11, PRPF38B, STAM2, KCNA3, NME4, GUF1, BUB3, ABHD6, EPS15, LMAN1L, IL1R2, RAD17, CHSY1, IKZF4, XKR8, CTLA4, ALDH18A1, OAS1, C1QB, GRAMD1B, SMC1A, DLAT, MYADM, ABCA8, CST9L, ARAP2, MTSS1, THADA, ZFYVE21, IL10, FOXP3, AQP4, RAD54L2, IGFBP4, MST1R, KLF3, ASPM, PRKAR2A, GRAMD1C, MSRB1, AEBP1, ARPIN, WDTC1, TOB1, ABCC4, RRM2, OIP5, ACP5, KLHL7, HIVEP3, SCYL1, ARSL, NR4A1, IFIT2, PRR36, GRIA3, CD226, PKIB, NEMP2, PLEKHA1
Column: 41467_2021_22975_MOESM7_ESM.xlsx-4_Genesets_used-Unnamed_2
Caption: the core eTreg cell genes, including BATF, CCND2, CCR8, TNFRSF18, and VDR, (Supplementary Data **4**)  Supplementary Data 4

Genes (325): PLEKHB2, OSR2, FAM153A, HAVCR2, ZNF260, BPNT2, SPIN1, SCYL1, SPNS3, ODC1, FAM117B, TYMP, KIF11, MEMO1, ZBED5, SLBP, DIP2C, SLTM, TMT1A, ACAP3, CCNA2, DPY19L1, ZSCAN29, RAPGEF6, VPS16, TSPAN9, ADAMTS10, SLAMF7, COPS6, ACTA2, RPL19, ATP6V0E1, IL36G, CDC42EP3, CALU, CSF2, CD55, TRIM63, MX2, PRAMEF12, UTP6, CTNS, PTN, IL1R1, ACVR1B, COL5A2, CCNB2, OTULINL, VPS45, VXN, AMPD1, MED20, CCT7, TENT5A, NAB1, ENPP2, PTP4A3, CXCR6, ATP1B1, UCP2, TRIB1, LRRC8D, RNF38, ARHGAP21, RAB11FIP1, TMBIM6, GOLM1, TEX9, ETV6, CD68, TNIP3, C1QTNF12, GLG1, NCBP2AS2, RINL, ABCA9, SEMA6A, ABCD3, TAGLN2, PRR27, ADCY7, ZNRF2, IGBP1, IL2RA, RNF157, DNAJB4, WLS, AP1M2, CCDC92, AP1S2, ZPBP2, S1PR1, AMBP, ABTB2, PLXND1, IFRD2, MTHFD1, SEMA3F, CCDC88B, BACH2, CYP2S1, MGMT, LDAF1, WIPI2, RAB3IP, RNF146, RHBDD1, BECN1, CEBPB, EXTL1, SLC35H1, BCL2, KIAA0930, LGALS1, XYLT2, MPV17L, PARK7, TBL1X, KIAA1958, STAT3, NSMCE4A, DIAPH3, SERINC3, NPRL3, INTS6L, APBA2, MMD, C1QBP, BBOF1, RIF1, BCAT2, MGAM, FGF18, MOCS1, CCL22, POU2F1, CREBRF, IL3RA, DDR1, ADGRB1, CSF1, LIM2, DMGDH, ZIM3, SPHK1, CIBAR1, PDK4, RASGRF1, TRIP10, GARRE1, CD80, PDCD1LG2, FEM1C, GSTO2, SEMA4A, DDC, DDIAS, NODAL, USP34, CSTF2, C6orf132, AMH, CCDC107, ABHD1, TMEM98, AKAP9, MCOLN3, SPDYE18, SHFL, GALC, HEATR1, GOSR2, DPF1, RAPSN, MATR3, INHBE, THAP12, GIMAP2, ADCY9, ADSS1, GAB3, TANK, RNF10, ACOX3, SRPRB, ARHGEF10, LPAR6, OAS3, CES4A, RBL1, HSP90B1, LAT, LRCH4, NCAPG, OAS1, NXF1, ACSL3, DNAH12, HSPA1A, RBM42, HS3ST3B1, KIF21B, HLA-C, EBI3, IRF2BPL, RGS16, RLF, C12orf42, ATP11B, NUBP1, CALCOCO2, HLA-A, CASR, TIRAP, GRB7, L1CAM, SRSF11, LGR4, PLPP5, APOE, COL9A2, CHIC2, KLHL40, SCNN1G, TEX22, TNFSF10, ARHGAP23, RRM2, RAD52, ZDHHC23, PLA2G7, CYB5A, AIPL1, CNIH1, ATG2B, CD99L2, PHF11, NPY4R, PRXL2C, ADAMTS6, SLC35F5, ATP6AP1, SLC2A3, CCL2, PDE3B, EZH1, PTH1R, CDC37L1, PPP1R13B, ANK3, MAB21L2, UROC1, MYO6, IRF7, TUBGCP5, SLC41A1, UBA7, EXT1, GSTK1, TRIM25, MTHFD2L, NCAPH, DENND11, SESN1, KREMEN1, CKS1B, PJA2, FARSB, APOL6, TMEM64, IFI44, TMEM86A, TMEM123, ING1, AKAP8L, ISYNA1, CILP, CYSLTR2, TNFRSF18, AAK1, SHISA2, NFE2, ACBD6, IMMT, DSG2, CLEC7A, ACAT1, TM4SF4, EEF1AKMT3, NCF4, RHBDD2, RASD1, CD96, EXO1, USE1, TSPAN2, RNF125, PRIM2, DCAF15, GPR179, MTMR3, ACOT6, SIGLEC15, SEMA4G, GIMAP1, CFL2, COX17, TMEM25, CD109, LBHD1, LTF, NFKBIZ, SCFD2, RDH10, SLC16A3, ZBTB8A, CHST12, IL1R2, RASAL2, OTOP3, AR, CPQ, CA13, BTG2, NDRG1
Column: 41467_2021_22975_MOESM7_ESM.xlsx-4_Genesets_used-Unnamed_3
Caption: the core eTreg cell genes, including BATF, CCND2, CCR8, TNFRSF18, and VDR, (Supplementary Data **4**)  Supplementary Data 4

Genes (338): ARID2, FMR1, IFRD2, STXBP4, CSTPP1, ZNRD2, TOMM7, ARHGAP21, SLC30A3, DDX19A, ITGB3, ACSBG1, IFIH1, PTGR1, COL18A1, SPACA7, VAV3, TDRD7, ZNF655, OSBPL8, CSF2RA, LAPTM4B, TTC16, MGAT5, S1PR5, MZT2B, SH3BGRL2, ACOT13, PRDX4, TMEM41B, MRTO4, HNF1A, CYB561D2, IL10RA, IMP4, RPP40, ITCH, ARMC2, PKP3, TMLHE, CTSA, LRP8, KRT35, PSMD4, FKBP1B, RAP2A, GGT1, IKZF3, ATXN1, ARMC12, WASF2, ATE1, VPS26C, EOMES, TENT4B, GPR83, TSHZ2, DLD, HSPA1A, TAF8, PSMB6, C16orf89, PI4KB, CSF2, CSF2RB, ABCB4, PCDHB14, UBE2Q1, NAT10, GUCY1B1, DNAJC12, TAP2, EXOC3L4, RUFY2, TRIM21, LBH, ADAP1, GFRA4, CCDC22, DAP3, CD28, LAD1, SMPD1, IL5, TOLLIP, HTRA4, SLC25A48, H2BC13, VAX2, VEZF1, ZPBP, NOL4L, PHC3, SUV39H2, TMF1, ANXA8, ITGB7, ADCYAP1R1, NRIP2, ADAM28, IRGM, SCFD2, ALKBH7, NMT1, CSNK1G3, SRCAP, NCF4, HERC2, ALS2CL, CASP3, TYR, IKBKE, CD96, TNFRSF12A, SPEN, MPHOSPH6, MFSD12, TCTA, TBC1D8, GNAI2, APBA2, C8orf48, ZBTB20, PRPS1, ABCC5, BUB1, MED23, TARDBP, ITGA2B, GZMB, SYNE1, PNP, CD80, CDIPT, RNASEL, ACTG2, XPO7, PRKDC, ZNRF2, RPL24, NRCAM, MLXIP, METAP2, HMG20A, ESCO2, BAIAP2L1, PEX2, FNBP1L, FICD, PLEKHG2, ASB2, DNAAF10, KLHL3, CYP24A1, RNF213, AVEN, SCO1, MYD88, OLFM3, TMEM154, TMEM39A, NUPR1, TNFRSF18, SPRY3, NCAPG2, ZPBP2, STAT5A, JPH3, ACE2, CCDC97, KATNAL2, KPNA2, KLHDC10, SLC12A7, IMPDH2, NDEL1, ACOT7, PBK, ELOVL7, C1QC, SEC61B, AEBP1, ATN1, ZSCAN29, DDX39B, TRIM36, IFT46, BSN, ICA1, DQX1, ACOT6, ZNF821, RAB8A, BBOF1, CAMK2A, ARAP2, GPR22, IFNGR1, P4HA1, FCGRT, AHR, MKI67, LCE2B, PALLD, CCL20, BIVM, USO1, EPHX1, HS6ST1, AP4S1, TAF1B, CNN3, ABCB6, RAB3GAP2, LAYN, MRPL27, TNIP3, NEB, SBSN, TMEM184B, TRA2B, ACVR2A, RYR1, ARIH2, FRMD5, ACCS, ERCC5, CCNB2, SLC20A1, TRIM44, HS3ST3B1, ICOS, MVK, IRF7, GOLGA7, CMPK2, BUB3, ARRB2, JAK2, APLP1, SOD2, ACP5, FHIP2A, PRRX1, DUSP10, GRSF1, SLC25A15, PHLDB2, BCAS4, CCL24, LTF, PPP2R2A, ERAP1, NFKBIA, ALDOC, MIS18BP1, CDKN1A, SEC63, LCLAT1, ESRP1, LRATD1, AK4, CCR8, FMO1, PXYLP1, MCM3, ADGRL1, PFN1, RBM18, BAG5, GOT1L1, SUPT7L, SAMHD1, UCK2, EBI3, CDKN2D, PPP1R21, TNFSF9, SLC38A6, CLCN1, TTC39A, HSPH1, GTPBP2, NACC1, IRF5, PPP2R3A, C16orf86, FAM229B, CHMP2A, RAB4A, DYRK2, INPP5A, ANKRD6, EEIG1, NTRK3, DUSP16, RILPL2, RBM7, IKZF2, CORO1C, RAB5A, SMIM15, SCLT1, ALPP, FAM78A, HAVCR1, HP1BP3, CD93, IRF9, VTI1B, TIA1, FXYD2, MAP3K5, PDE6C, HSPA1B, TMEM14A, CD3G, DMAC2L, TMEM26, BORCS6, CCDC85A, ASF1A, TRIT1, ECI2, GNA15, EPHX2, DIP2A, SPACA1, ALOX5AP, ABCC3, KLF3, INPP4A, SMAGP, SI, HNRNPDL, MYLIP, EXOC5, TRIAP1
Column: 41467_2021_22975_MOESM7_ESM.xlsx-4_Genesets_used-Unnamed_4
Caption: the core eTreg cell genes, including BATF, CCND2, CCR8, TNFRSF18, and VDR, (Supplementary Data **4**)  Supplementary Data 4

Genes (333): AGO1, ATP6V0A2, GPR152, SGK1, EGR2, WIPI2, TMIGD1, ADAM18, ABCC9, MYLIP, SGSH, CERS6, EDARADD, CCDC9B, ETF1, ETV1, PACS1, ANKRD12, CCDC191, PNP, MSRA, HERC5, TET1, INPP1, NUP93, SGO1, GPR61, SKA3, IGF2BP2, FAM204A, PDCD1LG2, C6orf141, GOPC, NRIP2, MAPK1IP1L, DMAC2, LGALS9B, TRMT9B, ANKS6, MOSPD3, RAB4A, GPD2, TERT, PAPPA2, DDRGK1, ABRACL, CHD4, IFT88, FARP1, FTL, GABRG1, EML5, PDE4DIP, BMPR2, TNFRSF9, DUS1L, RALGPS2, TIMM13, PPP2CA, SLC25A42, SPHKAP, GLYCTK, CA2, ZNF91, RNASE4, RHBDD1, PRKD2, MIF4GD, BLZF1, RNASET2, PPP2R5A, MSANTD3, ZSCAN29, TRAFD1, PTPN22, SYPL2, PDE4A, LY75, RAD50, G3BP2, USP3, SPIN4, BORCS7, SAP30BP, FRRS1, SFN, B2M, CCT3, SLC25A51, CCNYL1, VIPR1, RIPK3, TREML4, DRC3, JUNB, ZSCAN25, DNAAF5, DOCK10, DNAJB9, EPHX1, GM2A, CCNG2, SELL, AGAP3, TIPARP, CYB5R3, SMPDL3B, HAUS3, PDE8A, DYNLT2B, RAB12, NUF2, SCPEP1, RDH5, TMEM208, CLIP2, TGIF1, HSH2D, GLRX5, PTCH1, ZNF644, FAM53B, PPP2R3A, STIL, TEAD3, LRRC38, URGCP, PHF6, MORN1, SLC26A3, ASPM, EIF3I, SYNGR1, SOSTDC1, CLEC14A, SNX9, CARD6, CTIF, ZNF786, OSGEP, RIN3, ADAM9, PSD4, IKZF2, KCNMB4, EIF4G2, SLC17A9, SREBF1, THAP12, GNA12, BZW2, XAF1, GSAP, NDST2, TSHZ2, IL1R2, GLA, SLC22A12, CTH, LMAN1, SLA, RUNDC3B, CDCA7L, SGPL1, GPR3, PHLPP1, GSTK1, SPOCK2, ABCC1, PXYLP1, TP73, KDM5B, TBC1D2, AR, SGCA, FAM120AOS, RBIS, SYT17, ACTB, ASB2, ITIH5, ADCY3, ACY1, LRRC1, ST3GAL3, TTC39C, HSPA4, ATP5F1B, HERPUD2, ANKMY1, POLR1H, KCNK6, CEP350, UBASH3B, PDK1, EBPL, EGLN3, ZNF143, LY6K, IL24, ANKLE1, P3H4, CHST11, EPN3, BHLHE40, DACT1, ILK, ANGPTL4, CAMK2D, CRISPLD2, AEBP2, B9D2, PSME2, ATG10, PLEKHA1, CEMIP2, ARPC5, PSMA3, SEMA4A, TDRP, PSPN, NACC2, PTGER4, PRG4, GPN1, ACP2, ITPRID2, KY, NID2, FLNB, GIMAP5, FOXA1, TSPAN13, TOPBP1, NUCKS1, KLHL10, S1PR5, CDK1, ANAPC15, P2RY8, PGAM2, RAPH1, RIPOR2, PPP6C, PRKAR1A, SATB1, IRF7, SEMA4C, TRMT5, SI, NOP14, PHB1, LYN, CARD19, ACSL4, LNX2, CCND2, NTSR1, YPEL5, LNPEP, SCN7A, PURB, SDF2L1, RBM18, ENTPD1, NUS1, RAP1GAP2, RGS5, LRRN3, FZD6, BPIFA1, AKTIP, FEM1B, PI15, MYH9, SELP, ADAMTSL3, ACOT6, AK4, IYD, TAFA5, PBK, PRR5L, FAM171A2, SLC22A5, RAB43, AMPD1, LGALS1, PRND, ZNF775, DNAJA3, FBXW11, MRPS17, PTTG1, METRNL, DST, PPP2R2A, ZNF20, ATRAID, SYCE2, GPR55, STOML3, IRF9, RPL19, PPFIA4, IL10RB, ALK, G3BP1, PLEKHM1, ATP2B4, COX10, ANGPTL7, ACSS2, AFF3, RAP2A, SAP30, RGS17, REXO2, RNF125, IFI44L, ANAPC11, CELSR2, CORO1B, FZD4, ACVR2A, FBH1, MAP3K8, RNH1, AAMP, RNF212, CNST, ADAT2, ABI2
Column: 41467_2021_22975_MOESM7_ESM.xlsx-4_Genesets_used-Unnamed_5
Caption: the core eTreg cell genes, including BATF, CCND2, CCR8, TNFRSF18, and VDR, (Supplementary Data **4**)  Supplementary Data 4

Genes (336): ZC3H13, OAS2, PIK3R1, N4BP2, SPN, NIPA2, ATP6V0D2, ACSL4, ARMH3, PDE7B, SAP30L, LHX6, ZNF644, PTP4A2, CARD19, HSD3B7, HAUS3, PLAC8, SIRT7, SWAP70, PARP9, SLAMF6, PTPRJ, SNX32, PAPSS1, MAN1C1, ISY1, EARS2, ADCY6, CD200R1L, MBNL2, ZWILCH, EYA2, CEP15, NRG3, HLA-DOB, MCEE, CCNDBP1, FSD2, CEACAM21, ALCAM, PLAUR, PREPL, PPIP5K1, CASP3, PRSS54, KLHL12, CDC37, ITPRIPL2, ICOS, ANK1, DTL, FLI1, CPN1, GABARAPL1, RAB3GAP2, CTSC, CPAP, ADCY7, CD9, MID1, ARHGAP21, FGF5, SARAF, SEMA4D, SESN1, NR1I3, IRF2BPL, RBP7, CHD3, PLSCR1, GREB1, SLC16A14, ZNF747, UBE2J2, CD86, CRYBG1, CIRBP, GSTO1, AP5Z1, ADORA2A, NLRC3, RNF114, BSDC1, NLRP3, NTSR1, TMIE, NTRK1, ARL6IP4, PSMD12, SESN2, TXK, APP, HLA-DMA, PTGIS, EXOSC6, TM4SF1, ATP6V0E2, EBI3, MECR, FGF2, PPM1J, RRAGD, RAPGEF3, UBE2K, IL18RAP, S1PR3, PAG1, CDYL2, SEMA4A, HMBS, NABP1, SMPDL3A, KIAA1586, MICU3, E2F7, TFEC, PENK, KRT73, CDKN1A, PDCD4, SET, ZNF471, GPSM2, SLC17A8, GEMIN5, SNX16, ARF5, NECTIN1, STT3B, ZSCAN26, NAA11, OTUD1, GIMAP5, TIGIT, LAP3, PDC, FOS, GDF11, VDR, INTS3, IRF2, MSRA, HPF1, SP100, LRRC23, CHKB, NBEA, TTN, MYL11, PXYLP1, ZNF493, EID1, ARID4A, DUSP5, NUPR1, PIM1, PELO, BCL2L15, LRRC75B, C1QA, IFITM2, TAPBP, CPNE3, DUS4L, SEC61B, IFNGR1, CDH26, BORA, TMPRSS4, OXA1L, TBC1D2B, MYD88, PHLDA1, DNAAF10, ZNF750, MTMR9, AXL, PIGR, CMSS1, DUSP1, NOP16, CYP2S1, RCN1, SPECC1L, NRP1, CUEDC1, COL9A2, BLOC1S3, KDSR, LIPC, CREB3L3, HNRNPLL, AK5, INHBE, RNASE6, CIITA, CD200, ULK2, RAB20, SPATA2L, MX1, SLC16A10, EIF4B, CFAP157, KIF23, ATP5MK, GUCY1A1, RNF135, PRKACG, IFTAP, AMFR, CRACDL, RNF19B, PNPLA7, PCSK1N, TSPOAP1, ALDH6A1, ABT1, AMMECR1L, CCDC6, DDX50, PSMB9, ANO6, BCL6B, FYTTD1, STX12, ACTR3B, PDCD5, PYHIN1, FAM81A, ZNF678, ITGA3, KIF20B, LMCD1, STX5, ARMC5, NOP10, SLC35B3, ACTA2, TTC16, MAP3K1, CFAP20, NKAP, GRK3, RFLNB, SULT1C2, RPA1, ATG9A, LGALS1, NCOA1, RUFY1, FRK, ZSCAN12, SMYD4, PALLD, ARL13B, ADAM19, UTRN, CA9, LHFPL6, SH3BP5, MAP3K4, SYNPO, CHCHD10, POLR3K, C10orf105, CUBN, SC5D, KIF13A, NR4A3, BOLA2B, CUL1, ALKBH4, PITPNA, SBK1, CLTRN, ATP6V1E1, ADAMTSL3, SMURF1, GGA2, GTF2F1, DHX32, LRPAP1, ABHD11, PTOV1, CCDC191, ALDOA, RAC3, ASAH2B, TRPC5, MTURN, MYLK, CST3, MYL12A, PDE4DIP, UCN2, CLPTM1, S100A6, TTC24, ADGRL3, LCN1, LY75, SPAG1, HIP1, ARHGAP29, ABHD3, PIGP, SNX3, MFSD6, DCUN1D1, MGAT4A, UTP25, VCAN, IFRD1, PHF21B, MRPS28, ADGRL2, TNFRSF18, HNRNPA0, RSAD2, ZPBP2, GNAL, NACC2, NEK3, KRABD5, AGPAT5, TNFRSF8, DLD, MANF, VIRMA, ZBTB5, NR4A1, PRTN3, EI24, NFE2L2
Column: 41467_2021_22975_MOESM7_ESM.xlsx-4_Genesets_used-Unnamed_6
Caption: the core eTreg cell genes, including BATF, CCND2, CCR8, TNFRSF18, and VDR, (Supplementary Data **4**)  Supplementary Data 4

Genes (331): POU5F2, MAN2A1, NUDT15, NOP53, PUM3, ACAA2, SELP, ACTG2, MME, CHST15, ZFC3H1, CNDP2, ACAT2, SLC49A4, RAB14, PSMC4, PPP1R2, GPR34, ASCC1, EDEM3, TRAPPC2, CARNS1, GFOD1, LAPTM4A, ST8SIA6, TUBB4B, RAB4A, RAB3IP, CD33, ARSB, ACSF3, DENND1B, MRPS12, SERPINI1, ARHGAP18, PCOLCE, CRKL, PON1, RUNDC3B, OASL, MRPL39, PANX2, ANKRD24, KIF15, VCPIP1, CEP170, NINJ1, DNAH7, STK17B, ADCY9, TRPC6, RWDD1, ATP6V0D1, HAPLN1, FTSJ3, AGRP, UBXN1, GABRG2, IRF2BP1, SHLD1, FAM135A, IVD, PLEKHB2, DPP4, NGFR, PDZRN4, CD79B, RPS8, HNF1A, MXRA7, TNFRSF8, ADGRE5, CHIT1, TSPAN2, FIGLA, TEC, AGPAT5, QTMAN, SPRED1, SH3BP4, ADAMDEC1, DLGAP5, BRDT, ATL3, TG, TPI1, PHLDA2, CCNB2, MRPS21, MIGA1, DQX1, AIM2, ZNF687, ZNF484, S1PR2, SGK3, ACADVL, PAK5, HMGN3, C1orf116, LY86, UCK2, DAB2, SPATA46, DOP1A, AHSP, ZNF655, UBE2L6, MREG, PRIM2, AKAP5, ABAT, TBX5, GAS2L1, AKAP12, IMMT, ZNF19, IRF9, PILRA, KCNK6, CDC42BPB, NR4A3, KLHL12, SLC43A3, TRIM13, PTPN6, CST7, TTC39B, GAA, FOXA1, MICAL1, GAS2L3, NFKB2, FTMT, PIGN, HSPA4L, CPSF7, CD2AP, RBM11, SLC12A5, AURKB, MYB, ADM, RAD54B, FOXP3, NKG7, MCTP2, EPHB2, ALDOC, RHOBTB1, ZNF596, ADTRP, CREB3L3, RSPRY1, MX1, TK2, AKAP6, OAS1, HBS1L, CHPF, SOWAHA, FPR3, RABEPK, ADGRG5, UBR3, GLI1, HIRIP3, GBP5, LRIG1, ZNF34, CDKN2A, ACVR1B, IKZF2, SGF29, CD248, EGR2, STX11, RIN2, EFNA1, ZNF211, ARL14EP, SLC30A5, IFT74, NDUFA7, CASP7, C2orf76, ADAMTSL1, SCARA3, IL36R, CKS2, IKZF1, SESN1, TNFRSF11B, ETV7, TAX1BP3, PSMD13, PES1, RPL28, HS3ST3B1, SEC61B, TIMM9, TNFRSF9, ARAP3, GAB3, PCSK1N, SLC15A4, CDKN1A, PFKFB3, ZBED2, PCGF2, TLNRD1, TNFSF9, KRABD5, ZNF30, PIAS2, TYMP, PELI2, TMEM190, THEMIS, ENTREP3, SLBP, ZKSCAN5, S100A4, PTBP3, SLC14A1, SPACA5, PAN3, DXO, FAM133B, LYAR, ZNRF2, TRIM37, CENPE, ARHGEF9, BASP1, NDUFB2, ASB8, CD40LG, MGAT5, ADI1, LATS2, CD99, MASP2, TNF, SLC23A3, RPL18, EXD3, KIAA1958, MAP3K8, FAM120C, ATP6V1C1, TM2D3, TRIM59, LACTB2, TIMM17B, OR5L2, PPP1R17, ITM2C, CLIC3, SMAD6, GALP, HSPA2, OGN, NCOR1, FMR1, CXCR4, AKAP7, C12orf75, INPP4A, APEX1, SURF1, HMGA2, DDX5, TLL2, ATP8A2, KCTD9, ACACB, PPM1G, FCER1G, SLC25A3, OSGIN1, NACC2, CD80, MYC, PPM1H, KLF12, MAP3K9, UCHL5, ACVR2A, ARHGAP31, C20orf173, FNBP1, IFIT5, DKKL1, PROCR, NTRK3, MYL11, SRI, POLH, ZCCHC14, CENPP, RPL12, TMEM150A, APBB1, SLC30A3, PRODH2, CERK, RSF1, BST2, SP3, PPP1R14B, RASAL1, CYB5A, TRIO, LEF1, PENK, EXOSC9, ATP5MC1, SLC25A25, PM20D1, FAM78A, LRCH1, TNFSF11, PLLP, IL32, CDK6, GHRH, DDX27, NTSR1, CD9, NCLN
Column: 41467_2021_22975_MOESM7_ESM.xlsx-4_Genesets_used-Unnamed_7
Caption: the core eTreg cell genes, including BATF, CCND2, CCR8, TNFRSF18, and VDR, (Supplementary Data **4**)  Supplementary Data 4

Genes (330): PTDSS1, APOBEC3A, SPATA25, SKAP2, RRP12, IFNG, AFAP1, RAMP1, SORCS2, NINJ2, NKAIN3, ZFAND4, RNF125, ELMOD2, TNPO2, RFC3, MAPK12, GPD2, CDC50B, CCDC86, CCL22, ACAT1, ITGAE, TOP2A, SNX33, APOBEC3C, PALM2AKAP2, MDGA1, IL32, SLC39A14, NT5E, RGS16, SYPL2, AASS, TRIM38, PIM2, PTRH2, SLC22A5, ZNF557, PDLIM1, ADAM10, THEMIS2, CRABP2, NR1H4, RAP1B, MAGEA8, IFT27, APOL6, ATG4D, FGFR1, NR4A2, VDR, CANT1, HAVCR2, NEIL3, PACSIN1, GBP7, MAMDC4, MGAT4A, ARSK, SPC24, AP4M1, NPNT, HAND1, EPOR, ADSS1, TAF5L, TLE5, ADGRE5, ITGB1, CUL2, TNS3, AGFG1, RILPL2, NUB1, MMUT, ANAPC11, PLD3, CRISP3, BST2, SLIT2, GINS3, KCNV1, PNPLA7, QSER1, CYP1A1, KLHL2, RNFT1, MYC, RRAGD, NEFL, KLF2, NPAS2, DESI2, LIN9, GBP4, WWTR1, RBM15, KPNA3, DDX56, ZBTB7C, ALPK2, CDK5RAP2, EIF2B3, DNAJB9, KYAT3, TDRP, CRLF3, INSIG1, RNF10, GPC1, MACROH2A1, MKNK2, APOL3, MAN1A1, RGS2, GAB2, NET1, NT5DC2, XYLT2, SLC1A5, AIDA, CAPN2, XKRX, CD9, DNAAF9, ARVCF, MANF, CENPL, RTP4, SMARCA1, SLC30A1, HSPA14, OAS2, PDXK, DIPK1C, YPEL2, TOX, CXCR3, ZSWIM8, ECSIT, TLR4, KPNA7, IQGAP3, SOCS3, SGTA, COP1, DUSP5, WLS, DLD, SEC63, INSYN2B, NDUFB8, CLEC2D, SKP1, HPRT1, RCAN1, AKT1S1, SLAMF1, CPSF1, IKZF4, ADAMTS6, ZNF665, ADGRL2, FRMPD3, TBL1X, ACP3, ANKRD13B, ZNF235, PHLPP2, SERPINB1, BANK1, DHX58, RFESD, DKK3, SP110, CCNE2, ENDOD1, TLR7, PTGES3, ZNF618, HNRNPC, ALDH1L1, AVP, CENPI, MITD1, TNFRSF18, GADD45G, LGALS7, VAC14, BMF, OPTN, ANKRD6, GGT1, PECR, C10orf88, MOCS2, IRF7, PLXDC1, FH, STMP1, HELZ, TEX9, TNFRSF4, SYCP1, CDKN1A, TNIP3, CTSE, B2M, SEPTIN3, TUBB2A, SOCS1, COG4, BRCA1, PLA2G4A, GPR19, ERN1, ADA, ZNF792, PCBD1, FASLG, RFTN1, DIO1, ADAMTS5, CES2, BAG3, AGPAT3, VCF1, DHX30, FAM50A, WT1, MAU2, TOP1, RNF144A, CCAR1, AGO2, FOXP3, ACSS1, KIF3A, SLC39A3, ZNF600, NKAIN1, SGPL1, SNRNP70, LEO1, RANBP9, RNASE10, EVL, PNKP, BIRC5, IBA57, FTH1, FAM110C, NSMF, SPSB2, NOMO1, PLEKHH2, GEMIN6, CDHR1, THSD7A, TOMM7, IGSF3, ZFP36L1, AKAP13, ESR1, TOB1, SUPT4H1, PRLR, APOLD1, TBXA2R, SOCS2, ARHGAP21, PLEKHF2, CMPK2, TMCC3, RGMB, SNRK, PARP12, CDC14B, FOXO6, FAM120B, SCIN, PAK3, SESN1, ECT2L, TSLIG3C, TPX2, GNAQ, SEMA4F, NR2F2, SLC20A1, MX1, CTLA4, GRK5, SATB1, NOTCH2, SHISA5, ENC1, PANX2, NTRK3, FOS, SERPINI1, DNAJC15, TSTD2, SMKR1, POLR3D, IL1B, F2RL1, SKIC8, GAB3, IQSEC1, KSR1, BEST1, LRRFIP2, ELL, ADAMTSL3, RAB27B, ZNF687, STX5, SLFN12, APOE, LIFR, C12orf57, HERC2, TNFSF18, RAB31, ATP6V1G2, ACSM3, IL10RA, VTN
Column: 41467_2021_22975_MOESM7_ESM.xlsx-4_Genesets_used-Unnamed_8
Caption: the core eTreg cell genes, including BATF, CCND2, CCR8, TNFRSF18, and VDR, (Supplementary Data **4**)  Supplementary Data 4

Genes (329): HLA-DOB, ARHGAP5, SYNE3, PNP, GPAT2, RHOB, BACH2, GFI1, TXK, COXFA4, TTC39B, SEC14L1, TSLIG3B, AP2S1, RASGRP2, SELENOO, SHMT2, DTL, OAT, PECR, CD300LG, SARS1, STX3, CDKL4, HNRNPUL1, GGH, IQSEC1, NPAS2, PPIAL4A, RELB, HDDC3, ACAT2, HSF1, MRPL12, SOCS1, RNF2, SH3BP5, TNFRSF18, PELI1, GABARAPL1, FXR1, PAK3, DRAM1, ZC3H12D, VIPR1, EIF3C, FAM78B, PPA1, PIP4K2A, EXOSC7, KMT2D, PARP3, RPS6KA3, FNBP4, NTSR2, CALHM6, SLC44A2, RFC1, DNAJA3, NOP56, AK9, ZNF596, INCENP, LY6E, ATP9A, BLTP3B, ACSL6, ZNF511, TLCD1, SLC4A1AP, ADAT2, CSNK2A1, ALDOA, RNF128, ZSWIM1, ADA2, SELP, TEX15, HAUS3, ANXA9, ANXA4, TMEM208, RAPGEF6, TRA2B, IRF2, CEP76, MGLL, C8orf58, ARHGAP9, STK40, SLC25A19, ZNF414, HSPH1, DUSP4, XPR1, FIBCD1, MMRN1, ZNF530, CD101, MAFF, CCR7, PAFAH1B2, SLC22A7, ALG14, ZNF678, HMBS, AGPS, CEP85L, MYH4, RRS1, PPP1R21, MCEE, ADCY9, ASPH, CTSF, PDIA6, SYTL3, TXNDC5, RCBTB2, DCTPP1, APAF1, FOXP3, SLC45A4, CD226, VLDLR, RNF115, PLCB4, AGRN, RAB11FIP2, TK2, TNFRSF4, ADAT3, MOSMO, MED16, FAM171B, PLAUR, HMGCL, INPP1, ING4, HLA-A, SLC28A2, TRAT1, RBM11, MUSK, SLAMF7, PVR, STX2, CLCC1, B4GALT1, TTLL12, OSBPL3, KPNA1, LGALS3BP, VPS37B, BOD1L1, DRC1, HMX3, PDLIM1, RASL11A, CEACAM1, RPL19, ZNF622, NPTX2, EBI3, IREB2, SPATA6, FUCA2, P2RY13, CYTH1, CD55, CTLA4, NR4A3, PIK3R3, PI4K2B, ATAD5, SCML2, AJAP1, LRRN4, DYRK2, MGP, CCR2, EZH2, THRSP, GP6, SLC35C1, BRINP3, ATF6, TTBK1, SPG21, HNRNPUL2, COPG1, ACER3, EHBP1L1, SERPINE2, AKIRIN2, AKAP5, RAB33A, NFYB, GOLM1, NICN1, STK38, FHIT, XYLT1, RMND5A, IL36R, WDR86, APBA2, BID, PA2G4, HLA-E, CNN2, VCP, CRX, CFL1, TMEM14A, ASL, CTDSPL, TSPAN15, HDGF, AHCYL1, STARD7, KLHL25, PTGER2, SORT1, SNRPN, KCTD5, BMS1, PEX11A, MX2, DPT, TNFAIP8, ADGRG5, HTT, IL2RA, RASGRP1, SLC13A2, C20orf96, RGS14, COA4, PLCZ1, SAMHD1, TLR7, NKAIN4, ANXA1, UTS2, ARHGAP12, DEPDC1, FOXO3, ACY3, DNAAF2, CYP20A1, CNOT9, TCHHL1, GALNT12, PAMR1, NAA80, DKKL1, PFAS, MMP9, FOXP1, NOLC1, PALS1, STBD1, B4GALNT2, ENO4, INPP5F, LSM3, CCR8, TAP2, ADAMTSL1, BRWD1, PRKCH, FAM13B, CDC20, EPAS1, ARID5A, ALCAM, TSPAN9, PPP1R18, TMPRSS2, ATG5, FMO5, LIG1, OTUD3, BCL3, SOX4, GPR19, GATA3, SLC16A3, FYCO1, CXCR3, CTSE, EXOSC5, PRKCA, CDCA8, CARD19, GRAMD1A, TAP1, PPIH, TSR2, POLR3F, SPARC, FRMD6, ENG, PLD4, RGCC, CFAP20, CLEC16A, CDK5, GARRE1, QTRT2, NEK2, LPAR6, NALF1, RNF187, TMEM256, COQ4, EMG1, VPS16, TENM1, NAXE, DNMBP, VPS51, CDK5RAP1, SESN3, SNX18, SPRR3, TMEM106B, ZBTB32
Column: 41467_2021_22975_MOESM7_ESM.xlsx-4_Genesets_used-Unnamed_9
Caption: the core eTreg cell genes, including BATF, CCND2, CCR8, TNFRSF18, and VDR, (Supplementary Data **4**)  Supplementary Data 4

Genes (329): CD81, SLCO3A1, CEMIP, CST3, SEC23B, ARRB1, LAG3, BHLHE40, TARS2, TSPAN13, SPECC1L, TMEM218, HSPA4, ACSS2, TRIML1, FAM174A, PSD, GBP7, SLCO1B1, ISOC1, CREBRF, LDLRAP1, IFI44, PDCL, PTP4A1, GJD2, NRROS, ARHGAP45, CCDC102A, CCDC28A, TSPO, NRIP3, SRPX2, IFI6, GLOD5, ZBTB9, AIRE, NIBAN1, CCNB1, TMEM91, AQP11, PEPD, VPREB1, HLA-G, ALYREF, LRRC61, ARMC2, PIK3IP1, MYD88, HERPUD1, MRPL46, TMEM17, CXCR5, ZMYND19, PSMD14, TDRD5, SMG8, MYH10, CCL3, RNF170, AIDA, KDM6A, CEBPD, SLC75A1, KIAA1143, DDI2, TPH1, ATF3, GHDC, IFIT1, SH2B1, ZNF211, OR10AD1, MACC1, CCN1, ADSL, GTF3C3, SPATA1, RHOF, GALNT10, PDE8A, STX4, DDX39A, GPR183, NDST2, PPP1R21, ADH7, CBLB, SNORC, ATXN1, CNTN1, TMEM51, CDH8, KLHL11, ALAD, TREML2, ZNF142, AGRN, LRG1, KIF14, BCAP29, PRG4, CCZ1, STK17B, HBEGF, SETBP1, SRY, AVEN, NMT1, FNDC3A, TCTA, VAV2, MMP3, GUCY1A1, LPP, CD83, GPRC5A, DKKL1, IFRD1, EMC9, SPDL1, B4GALT4, ZNF669, ALK, RAPGEF4, PKNOX2, SEMA4A, TRIB2, MZT2B, TSPOAP1, PRR16, NPNT, CD36, RRP12, MED12L, GALNT4, PPP1R15A, INTS3, DDX5, GUCD1, GBP4, MS4A18, GZMB, AK9, RNF43, ZIC3, UBE2N, ARNT2, TUBGCP2, NUCB2, PRR11, ARHGAP23, DPH5, BST2, NAAA, TBC1D4, ZNF414, GPR146, TOP1, GTF2IRD2, EDC3, UGT2B4, TRIM72, CORO2A, HCRTR1, BCL10, PADI6, TFG, UROS, MORC4, CSF1, SRSF8, DYRK2, ADPRH, ARL1, BATF, RPL39L, IFNA5, ARSG, LONP2, CAPN13, IST1, ST6GAL1, DDX42, OCEL1, ENOX1, SBK1, MX2, GOLGA3, FES, CCR8, ZWINT, OSER1, ZNF596, AKIP1, CCNJ, RMND5B, CP, ILF3, RASGRP1, ATF5, DNAAF10, ZSCAN29, UBR7, SLC35A1, NIPAL3, FGL2, KIZ, HNRNPLL, STMN1, COPS2, CEACAM1, SYNJ2BP, PLK2, AGTPBP1, ABCA1, LAS1L, XIAP, DHRS3, FOXO3, KRT82, CD3E, PROCR, TRPC5, CDK2, B3GALT2, DLG3, PRPS2, BAG3, GOT1, AKAP9, KIF5C, SNX5, HROB, WDFY2, DENND2D, CD74, ZNF394, SOX9, PCNX2, MCTP2, AMDHD1, CLTA, HRH3, KLF13, RBMS1, TJP2, FKBP3, RALGAPA1, EPSTI1, KSR2, BLTP3B, NLRP3, ELP3, KRT17, CPNE3, KCNN4, WDR3, RACGAP1, PRF1, ATP11C, RYR1, MRPL40, SPSB2, MLST8, ABCB7, CD84, KXD1, BCL2L1, OMA1, ENC1, MTSS2, CMTR1, CD8B, SGK1, GAS2L3, G2E3, RAB29, TIMM9, IL33R, CAPRIN1, MX1, C1orf162, WDR35, ANXA1, GLB1, AKR7A2, DDB2, SLFN11, RANBP10, COQ10B, MAP3K3, MYO10, CR2, B2M, APOOL, IL17RB, ADAM9, RRAS2, PRPF38A, ESRRG, ZNF665, COX7A2, TRAF3IP3, FTH1, DCUN1D5, DNAAF4, LSS, PIGF, TSHB, NLRC5, PYGL, SDC4, ZNF655, STAT1, SYNJ1, CIRBP, CUL7, HAUS4, NIPAL1, RCN1, BCL6B, ARID5B, NKIRAS1, TBC1D23, TNFRSF13B, CIB1, ADCY9, CDC6
Column: 41467_2021_22975_MOESM7_ESM.xlsx-4_Genesets_used-Unnamed_10
Caption: the core eTreg cell genes, including BATF, CCND2, CCR8, TNFRSF18, and VDR, (Supplementary Data **4**)  Supplementary Data 4

Genes (333): RHBDL3, ARSK, EPSTI1, NFKBIZ, SLC16A6, GCNT1, FAM120B, THY1, CYSLTR1, FLT1, ADARB1, CXCL17, CCS, NEB, ENC1, TIPIN, ISOC1, SEPTIN6, FBXO30, PGM2L1, BCKDHB, SMARCD2, GTF2I, ITGA9, ARRB1, VPS51, CFL1, KIF3A, ZFHX3, TASL, NDEL1, XBP1, OGDH, P2RY10, HFE, AEBP2, IKZF3, PEX1, HIF1AN, GPR6, NPVF, SEMA7A, KCNMB1, MYO7A, EXTL1, NRCAM, PWP1, KCNK13, GALNT4, MTUS1, SLC11A1, UBXN11, CDC42SE2, INPP4B, PIGC, TAF4B, CAMKMT, CLGN, SLC27A1, SPRY1, HELB, RELB, PDGFRL, STAM, TMED9, ANXA2, HLA-DQB1, IRX2, ENG, STX5, SYTL3, HERC5, TOPBP1, IL13, JDP2, HMGXB4, HJURP, TGM2, PARP12, SV2A, TBK1, ERBB3, MS4A6A, TENT5C, EPCAM, NR1I2, TCF7, IRF4, MXRA7, AFDN, LRTM2, RNF130, PPFIBP1, HLA-B, STIM2, RAB3GAP1, INTS5, XKR8, AGXT, ZNF34, ZNF317, AKTIP, SORL1, IFI6, CTNNB1, MAML3, CLDN11, ID3, PPM1J, LMAN2L, NAB2, ALK, ACTR3, ZNF644, ATM, LAPTM4B, MYL4, CORO2B, S100A4, SH3BGRL2, LGALS3, DUS1L, FAM162A, SBSPON, GNAT2, TCERG1, GIMAP8, AKR1B15, SLC41A2, TRAF5, PHYHIP, RFTN1, NTN1, HSF1, SLIRP, EOMES, RNASE2, KY, COMMD8, CLEC7A, HMGB2, DENND5B, ITM2A, ALG8, AS3MT, TNFSF18, PHLPP1, MITF, RPRD1A, DYNLT3, C2CD4C, MRPS33, ITPKB, GTF2H1, DBP, EIF5, NR0B2, OSGEP, OSBPL3, CTBP2, CDKN2B, SLC4A1AP, COPS3, ZC3H6, VTA1, ADGRF3, PSMD3, AKR1C3, DDC, CCL2, RPS15A, FARP2, CNIH2, SCCPDH, ZNF774, SNAPC1, LAG3, TEX13A, REEP5, RRM1, GPR83, LMO7, KIF11, DNPH1, CCT5, TTK, MMP7, SLC26A4, CRIP2, SYT7, CHST10, AHCYL2, ATP9A, RNF139, GPR4, H2AZ1, SH3GL1, POLD1, NETO2, RASD1, LCK, IDH2, BIRC5, CCNB2, MYCBP2, PRKAR2A, MTMR14, MEPCE, CD38, TTC39B, MGAT5, SKA1, OR7E24, MYO5A, CDK8, CRYBG1, GIPR, RAD50, KAT2B, CALCOCO2, ARMC12, TBC1D19, PSMA4, TAB2, DLEU7, ZFP36, SSC4D, MTMR10, SCTR, CD27, PTDSS2, MTPN, CCDC92, EPS8, SPCS3, CMPK2, FLI1, N4BP1, UHMK1, ZNF583, TACC3, NTPCR, BORCS7, SEMA4F, PAPOLG, MT1A, PRPF31, RASAL1, LPP, EEIG1, ZBTB37, ECM1, GPR84, SOCS2, MIGA1, NLRP3, CGRRF1, APC, CHEK1, CRIPTO, DCAF17, RASSF6, CD63, GMIP, TUG1, KRT222, NIPBL, IFI44L, LSM3, NUP210, P2RY1, JUNB, CDCA3, ZNF394, COPS7A, KCMF1, CDHR1, AFAP1, CFAP96, PAK3, SPRED2, EIF4B, SRM, AJAP1, MOAP1, SEC24A, SMAP2, METTL27, OR2F1, HSDL2, SSR1, ZNF346, ADAMDEC1, ZMIZ2, INHBA, PITHD1, TBX18, ZNF530, CARD19, G3BP2, SCNN1G, SRPRA, CTU1, NCBP2AS2, VMA22, RGP1, BTG2, KBTBD12, DTL, TMEM273, PIK3AP1, DNAJC12, CCDC33, TP53INP2, TBC1D4, CSDC2, SCEL, CALHM1, BHLHE40, ADAMTS6, LRIG1, IFT172, ALKBH7, TBX21, SYP, ZNF518B, PTPRC, CACNG1, AXL, CAP2, SP7, LAYN, UBR1
Column: 41467_2021_22975_MOESM7_ESM.xlsx-4_Genesets_used-Unnamed_11
Caption: the core eTreg cell genes, including BATF, CCND2, CCR8, TNFRSF18, and VDR, (Supplementary Data **4**)  Supplementary Data 4

Genes (336): TGFBR2, BCAR1, ARB2A, DCTD, FES, CCM2, ATP10A, DCUN1D4, TASOR2, G6PC1, ALKBH7, CFAP68, SKAP1, UPK1B, SH3BP5, ANKRD29, ADA2, SNTB1, ADAMTS5, TJP1, USH1C, TRIM14, NWD2, DIPK2B, SESN1, MYL4, SLC2A5, PPM1J, NDRG3, FRMD5, C11orf16, ST6GALNAC1, FRMD4A, DMRTA1, HSD11B1, MECR, SAE1, SEPTIN2, CYB5B, ODC1, SHCBP1, BRD9, YWHAG, FOXN1, PDE4A, PDZK1IP1, HAVCR2, TOB1, EFNB3, NHEJ1, CDC14B, APOBEC4, CFH, RGCC, MAP3K3, FHIT, PLEKHA2, MCUB, GLRX, LTB4R, GSK3B, ACVR1, NIPAL1, PSEN2, SRP9, COPRS, PPP2R2A, ENO3, RCAN3, ENTPD5, REEP5, HPF1, EFS, IL2RA, PCDH10, PALM, TNFRSF18, PRKCB, FAM171B, CMTM6, GPR137B, ANKDD1B, HSP90AB1, CHD7, SLC71A2, TLR1, IST1, SEPTIN6, SNRNP35, CD38, SLC30A6, NGLY1, GBP2, PARP8, TMCO4, RCCD1, CRELD2, CCL5, MED20, TCF7L2, NHERF2, RBM3, AGXT, DNAJC6, HOXA10, NGRN, UBE2M, CEMIP2, TBC1D25, OTUD5, RUFY3, DUSP10, CASQ1, CCR2, SOSTDC1, SNTG1, RUNX3, DSG1, PSMC1, ASS1, DUSP22, RCN2, CNDP2, SMPD2, BAG1, H2AZ1, GBP4, DCBLD1, PDE6B, FAM3C, ICE2, CELSR2, TM7SF3, SPTBN1, CD200, CDIN1, PRKAB2, ARHGAP11A, PRKD3, GPR31, TTC3, SUB1, EDNRA, SIX3, TNFSF8, DNAJC14, BTBD1, AKAP7, KISS1R, NUBP1, RMDN2, NSD3, GLOD5, AFAP1, SLC71A1, PSMB10, ERLIN1, SP110, MCL1, RASAL1, MIGA1, FOSL2, TCF7, SGPP1, KIFAP3, FSCN1, ALB, RYR2, CDA, AP1S2, LSM3, RAB13, HTRA2, SMPD1, PIK3R3, SSC5D, TNFSF14, AKAP5, TYROBP, RRM2, ATG10, ANXA4, IL4, ZBP1, ZNF503, HLA-B, MTO1, WDR45B, AFP, ZNF385D, SUV39H1, SLC25A17, BLZF1, CXCR6, PPIF, LAMC2, RGS13, CABYR, ALOX12, TPI1, GRIA3, GPAT4, SPRN, TMEM221, CASP7, MFSD6, VMA12, CERK, TNS1, BST2, CLN6, MBOAT4, IPCEF1, CARMIL1, MYO10, B9D1, LELP1, HEXA, MRE11, MRPS5, SNX9, CARD6, EXT1, PARD6G, ZFC3H1, ECHS1, PA2G4, AKAP9, ODR4, MARCKS, ACYP2, FAM107B, LAIR1, XPO4, AP1M2, EPAS1, LMAN2, ITGA2, SNRPA1, NOTCH1, CKAP2, TWNK, ZFP69B, NPEPPS, GMNN, PNP, LASP1, DPY19L3, BST1, MCM8, PHLDB3, TNFRSF8, ASB16, APPBP2, ENC1, KIAA1191, NRG1, MIS18BP1, PMFBP1, ZNF324B, PPM1L, WSB1, AAK1, SGK3, VDR, CD2, ALK, CCT8L2, CMAS, JAKMIP1, WEE1, DIXDC1, NIPAL4, LIMS4, LGMN, CCR5, LRP5, SLC22A2, TNFRSF4, FOXP1, RNASE4, RPTOR, LONP2, PTPN11, POLK, SAMD9, RAB5A, LAYN, MACIR, GALNT1, ANKRD10, MVK, UCHL5, KLHL20, PTTG1, RNF8, SGK1, SLC38A2, NRBP1, RNF144A, RRAS, ZNF638, SPRY4, FKBP9, CCDC28B, NELFA, SLC26A4, PHOX2A, DDB2, UBE2K, CYB561, FIGNL1, IGFBP2, ZNF394, SLC35G2, DIAPH1, FBXO31, CORO1A, AGO4, ZCCHC13, TTC9, ATP2B1, FIBP, PLAUR, ASAH1, BIN3, DNAAF5, KPNA4, CTSC, WASL, PTOV1, ARF4, CD40LG, GABBR1, RCC1, PIK3C2G
Column: 41467_2021_22975_MOESM7_ESM.xlsx-4_Genesets_used-Unnamed_12
Caption: the core eTreg cell genes, including BATF, CCND2, CCR8, TNFRSF18, and VDR, (Supplementary Data **4**)  Supplementary Data 4

Paper: PMC8113485 (part 1 of 23)
